Source: Rummagene, which extracts columns of genes from supplementary tables. Genes are given as human symbols even where the study used another organism, and not in the table's order.

Genes (15): ALPL, BGLAP, COL1A1, CTNNB1, GAPDH, GSK3B, IHH, LEF1, RUNX2, SMAD7, SPARC, SPP1, TGFB1, TNF, VDR
Column: ijms-24-07164.nxml--Official_Symbol
Caption: polymerase chain reaction (qRT-PCR) was performed using appropriate primers for osteoblast differentiation (listed in **Table 1**)  List of SYBR Green primers used in this studyGAPDHALPLBGLAPSPARCRUNX2SPP1COL1A1GSK3BCTNNB1LEF1IHHSMAD7VDRTGFB1TNF

Paper: PMC10139012
